Gene lists read by software from the paper's tables and supplementary files (Rummagene). Names were converted to human gene symbols, whatever the organism studied; row order is not kept.

Genes (49): C1QA, C1QB, C3, CCL13, CCL2, CCL3, CCL4, CCR5, CD44, CD68, CFHR4, CIITA, CXCL13, CXCL14, CXCL2, CXCL3, CXCL9, EREG, FN1, IFI6, IL10, IL18, IL1A, IL1B, IRAK1, ISG15, JUN, LIF, LUM, LYVE1, MARCO, MMP19, MRC1, MSR1, NFKBIE, NR4A3, OSM, PTEN, RARRES1, SCARB1, SCARB2, SPP1, TLR3, TLR7, TNF, TNFSF12, TREM2, VCAM1, VGLL1
Column: v1.xml-Table_1-Genesymbol

Paper: PMC3217185
